Paper: PMC9016269
Source: Rummagene, which extracts columns of genes from supplementary tables. Genes are given as human symbols even where the study used another organism, and not in the table's order.

Column: v1.xml-Table_2-Human_orthologue
Genes (24): BMAL2 CCT8 CLOCK CYFIP2 DISC1 GPR139 GRK4 KDM5A NALCN NDUFAB1 NMU PAPPA PC PDE4B PER1 RELN RGS7BP RGS9 RSU1 SIK3 SLC18A2 SLIT3 TENT5B VAMP2
